Gene lists read by software from the paper's tables and supplementary files (Rummagene). Names were converted to human gene symbols, whatever the organism studied; row order is not kept.

Genes (1588): AASS ABCA13 ABCB10 ABCB5 ABCC8 ABCF1 ABHD12 ABHD12B ABRACL ABTB1 ACAD11 ACAN ACAP1 ACCS ACHE ACKR5 ACOT13 ACOT7 ACOX2 ACSBG1 ACSL6 ACSM1 ADAM9 ADAMTS12 ADAMTS17 ADAMTS9 ADAP2 ADCY4 ADCY5 ADD2 ADGRE3 ADGRG3 ADGRG6 ADHFE1 ADM ADORA3 ADPRS ADRA2B AEBP1 AEN AFAP1L2 AFF3 AGER AGTPBP1 AHCY AHNAK2 AHR AHSP AK4 AKAP19 AKNA AKR1A1 AKR1B1 AKTIP ALAS2 ALCAM ALDH18A1 ALDOA ALG3 ALOX12 ALOX15 ALS2CL AMPD1 AMPH AMY2B ANGPT1 ANGPT2 ANGPTL2 ANK1 ANKAR ANKEF1 ANKLE1 ANKRD13D ANKRD18A ANKRD22 ANKRD33B ANKRD34B ANKRD36B ANKRD44 ANO2 ANOS1 ANTXR1 ANXA2 ANXA3 ANXA5 AOC3 AP1B1 AP1G2 AP2M1 APCDD1L APEX2 APOA2 APOBEC2 APOBR AQP3 AQP9 ARF4 ARFGAP3 ARG1 ARGLU1 ARHGAP11A ARHGAP19 ARHGAP22 ARHGAP6 ARHGEF15 ARHGEF37 ARL4C ARMCX4 ARMH4 ARRDC2 ARSJ ART4 ASXL3 ATF5 ATG16L2 ATOH8 ATP1B2 ATP2A3 ATP5MF ATP5PF ATP6V1C2 ATP8A1 ATP8B4 AURKAIP1 AZU1 B3GALT2 B3GNT9 B4GALT1 BAG2 BAIAP2L1 BANF1 BASP1 BCAM BCAT1 BCL11A BCL2L1 BCL2L15 BCL3 BCO2 BEND4 BEND6 BEST3 BEX1 BGLAP BHLHE40 BIN1 BLID BLK BMAL2 BMX BNC2 BNIP3 BPI BPNT2 BRI3 BRIX1 BTBD6 BTLA BTNL3 BTNL8 BZW2 C11orf21 C11orf24 C11orf52 C12orf71 C12orf75 C17orf100 C19orf18 C19orf38 C19orf53 C1QB C1QBP C1QC C1QTNF3 C2 C3AR1 C5orf15 C6orf163 CA1 CA12 CACNA1D CACNB2 CALU CAMP CAPN14 CAPN3 CAPZB CASK CATSPER2 CATSPERE CAVIN2 CBFA2T3 CBR1 CCDC134 CCDC158 CCDC191 CCDC88C CCL13 CCL16 CCL26 CCM2L CCNL1 CCSER1 CCT3 CCT5 CCT7 CD14 CD160 CD163 CD177 CD19 CD200 CD209 CD22 CD248 CD276 CD28 CD300LB CD38 CD5L CD79A CD79B CD86 CDA CDC6 CDCA4 CDCA5 CDCP1 CDH1 CDH4 CDK16 CDK2AP1 CDK2AP2 CDK4 CDKN2A CDKN2B CDON CDR2L CEACAM1 CEACAM4 CEACAM8 CEBPE CELF2 CEP15 CEP55 CERCAM CERS2 CFAP206 CFAP20DC CFAP210 CFAP418 CFB CFP CHAC1 CHAD CHAF1B CHCHD3 CHEK1 CHMP4C CHRM3 CHRNB2 CHST10 CHST2 CHSY1 CHSY3 CIAO2A CIBAR1 CIMIP6 CISD1 CKAP4 CLDN1 CLEC12A CLEC12B CLEC17A CLEC1A CLEC1B CLEC4D CLEC4E CLPP CLSPN CLTA CMBL CMTM2 CMTM3 CNIH1 CNIH3 CNN3 CNTNAP3 COA4 COA7 COA8 COBL COL10A1 COL12A1 COL17A1 COL28A1 COL3A1 COL4A1 COL4A2 COL5A2 COL6A1 COL6A2 COL6A3 COL8A2 COMMD1 COMP COPA COPG1 COPS6 COPS9 CORO2A COX6C COX8A COXFA4L2 CPEB4 CPSF4L CPT1B CREB3L1 CRISP2 CRISP3 CRISPLD1 CRYZ CSAD CSF3R CST7 CSTB CTC1 CTSB CTSC CTSE CTSL CTSW CUTA CXCL10 CXCL14 CXCL16 CXCR1 CXCR2 CXCR5 CYFIP2 CYP1B1 CYP2S1 CYP3A5 CYP4F12 CYP4F3 CYP7B1 DAB2 DACT1 DAD1 DAP DAP3 DAW1 DCAF13 DCPS DCXR DDI1 DDOST DDX39A DEF6 DEFA4 DEFA5 DENND1C DENND3 DEPP1 DGKE DGKG DIABLO DLGAP1 DLGAP2 DMP1 DMTN DNAAF2 DNAH1 DNAJA4 DNAJB11 DNAJB8 DNAJC6 DNASE2 DNASE2B DNM3 DNPH1 DNTT DPAGT1 DPM3 DPP3 DPPA4 DPY30 DRC11 DRC2 DROSHA DSE DSEL DUSP14 DYNLL1 DYNLT3 DYNLT5 DYRK1B E2F2 EAF2 EBF1 EBLN2 EBNA1BP2 ECM1 EDIL3 EEF2KMT EFCAB13 EFNA4 EGFL6 EGLN3 EIF2B2 EIF4G1 ELOC ELOF1 ELOVL3 ELOVL4 ELOVL7 EMC1 EMC10 EMC7 EMCN EME1 EML1 ENGASE ENO1 ENPP6 EPB41 EPB42 EPHA3 ERBB3 ERG ERG28 ERGIC3 ERH ERI3 ERMAP ERP27 ERV3-1 ERVFRD-1 EVA1C EXD3 EYS F13A1 FADS1 FAM111B FAM114A1 FAM117A FAM162A FAM171B FAM180A FAM184B FAM186A FAM221A FAR2 FAXDC2 FBLN7 FBXO40 FCAR FCGBP FCGR2A FCGR2B FCGR3A FCGR3B FCMR FCN1 FCRL1 FCRL2 FCRL5 FCRL6 FCRLA FDX2 FECH FFAR2 FGD1 FGF23 FGFBP2 FGR FHDC1 FHIP1B FHL3 FIBIN FIBP FKBP10 FKBP14 FKBP7 FKBP9 FLACC1 FLOT2 FLT3 FLYWCH2 FMN1 FMO1 FMOD FN1 FNDC4 FNDC9 FOLH1 FOLR2 FOS FOSB FOSL1 FOXM1 FOXO1 FOXO3 FPR2 FPR3 FRAT2 FREM1 FRK FRMD6 FSCN1 FTL FTSJ1 FUCA2 FUT4 FZD1 FZD8 GABBR1 GABRG3 GABRQ GAL3ST4 GALE GALNT8 GANAB GAPDH GAPT GASK1A GATA1 GBA1 GBP1 GCA GCNT2 GCNT7 GDPD3 GDPD5 GEMIN6 GFI1 GFI1B GFOD1 GFPT2 GGH GHRL GINS2 GINS4 GJB2 GJC1 GLIS1 GLMP GLRX2 GLS2 GLT1D1 GMPR GNA11 GNA14 GNG4 GNG5 GNL2 GNLY GNPDA1 GNPNAT1 GNRH1 GOLGA5 GOLGA7B GOLGA8A GOLGA8B GOLIM4 GOLM1 GOLT1B GON7 GORASP2 GP1BA GP1BB GP6 GPC1 GPLD1 GPNMB GPR160 GPR18 GPR180 GPR34 GPR52 GPX8 GRAPL GRHL2 GRIA1 GRIN2A GSAP GSDMB GSE1 GSTP1 GYPA GYPB GYPE H2AZ1 H2BC12 HAAO HAL HAVCR2 HBA1 HBA2 HBB HBD HBG1 HBG2 HBM HCFC1R1 HCRTR2 HECTD4 HECW1 HEMGN HEPACAM2 HEXA HHIPL1 HIGD2A HILPDA HINT1 HINT2 HK3 HLCS HMBS HMCN1 HNRNPAB HOOK1 HOXD13 HP HPR HPSE HRAS HRH1 HSCB HSD17B10 HSF2BP HSP90AA1 HSP90AB1 HSPA13 HSPA5 HSPA8 HSPE1 HTATIP2 HUNK HYOU1 IARS1 ID4 IFI27L1 IFI6 IFIT1B IFITM3 IGLL1 IGLL5 IKBIP IKZF2 IL13RA2 IL18RAP IL24 IL2RA IL40 IL5RA ILF2 IMP4 IMPG1 INA INAFM1 INHBA INHBE INSC INSYN2A INSYN2B IPCEF1 IQCN IRAG2 IRAK1 IRAK3 IRF4 IRS2 ISG15 ITGA11 ITGA2B ITGB3 ITGB3BP ITIH4 ITPRIPL2 JAGN1 JCHAIN JTB KALRN KAT2B KBTBD11 KBTBD12 KCNG1 KCNJ13 KCNJ8 KCNV1 KDELR1 KDELR2 KDELR3 KDM4C KEL KERA KIAA0040 KIAA0513 KIAA1549L KIF13B KIF21B KIFAP3 KIR3DL2 KLF1 KLF15 KLF4 KLHL14 KLHL29 KLHL3 KLHL35 KLK2 KLKB1 KPNA2 KRT1 KRT23 KRTCAP2 L3MBTL1 L3MBTL4 LACTB2 LAIR2 LAMB1 LAMB3 LAMP1 LAMTOR2 LAPTM4B LAX1 LAYN LBR LDB2 LDHA LEAP2 LENG8 LENG9 LGALS1 LGALS3BP LGI2 LGMN LHCGR LHFPL2 LILRA5 LILRB4 LIMCH1 LIPG LMAN1 LMNA LONP1 LOX LOXHD1 LOXL1 LOXL2 LPAR1 LPAR2 LPAR5 LPO LRG1 LRIG3 LRP12 LRP8 LRPAP1 LRRC42 LRRC59 LRRC70 LRRK2 LRRTM2 LSM12 LTAP1 LTB4R LTF LUM LY6E LY75 LY86 LYPD1 LYPD6 LYPLA1 LYZ MAB21L1 MAB21L2 MACROH2A2 MAGED1 MAGEE2 MAGEF1 MAGEH1 MAGI1 MANF MANSC1 MASP2 MB21D2 MBNL3 MCEMP1 MCF2 MCM4 MCUR1 MDP1 ME1 MEA1 MED19 MEFV MEGF11 MEIS1 MELK METRN METRNL METTL2A MEX3B MFAP2 MFAP4 MGAM MGAT3 MICAL2 MIF MIMS1 MINDY3 MKNK2 MLANA MLLT11 MMP11 MMP25 MMP8 MNDA MOCOS MORC4 MORF4L2 MORN2 MPL MPO MPV17 MPZ MPZL1 MPZL3 MRM2 MROH9 MRPL11 MRPL12 MRPL13 MRPL14 MRPL15 MRPL17 MRPL18 MRPL24 MRPL30 MRPL36 MRPL37 MRPL4 MRPL47 MRPL52 MRPL58 MRPS11 MRPS15 MRPS16 MRPS21 MRPS26 MRPS28 MRPS33 MRPS35 MRPS6 MRPS7 MS4A1 MS4A3 MS4A4A MS4A7 MSANTD3 MSANTD3-TMEFF1 MSC MSMO1 MSR1 MSS51 MT2A MTFR1 MTHFD2 MTHFS MTX2 MUL1 MXD1 MXI1 MYB MYCT1 MYDGF MYH11 MYH3 MYL4 MYLK4 MYO15B MYO1G MYO5C MYO6 MYOT MZB1 NABP2 NACC1 NATD1 NAXE NBEA NBEAL2 NDUFA11 NDUFA12 NDUFA7 NDUFA8 NDUFAB1 NDUFB11 NDUFB2 NDUFB5 NDUFB9 NDUFS6 NEDD8 NEIL1 NELL1 NETO2 NEU1 NEURL3 NFASC NFE2 NFE2L3 NFIB NFKBID NGFR NHLRC4 NHP2 NIBAN3 NICN1 NID2 NIFK NKTR NLRC5 NLRP1 NLRP12 NME1 NME1-NME2 NME2 NME9 NODAL NOSTRIN NOX5 NPAS2 NPFF NPM2 NPM3 NSDHL NSUN6 NTMT1 NUDC NUPR1 NUTF2 OAF OBSCN ODAD4 OGT OMG OR13G1 OR2J2 OR2W3 OR51E1 OR52B6 OR52H1 OR6N2 ORMDL2 OSBP2 OSBPL6 OSR2 OST4 OSTC OXER1 P2RX1 P2RX5 P2RY13 P2RY2 P3H1 P4HA1 P4HA2 P4HA3 P4HB PABPC5 PADI2 PADI4 PAICS PAIP1 PANX1 PAPPA PAQR6 PARD6B PARK7 PARS2 PAX5 PCDH9 PDCD1LG2 PDCD5 PDE2A PDE6H PDE8B PDGFA PDGFC PDIA3 PDIA4 PDIA6 PDK4 PDPN PDZD11 PDZK1IP1 PDZRN4 PEMT PEPD PEX10 PEX12 PF4 PFDN2 PFDN6 PFKP PFN2 PGCKA1 PGGHG PGK1 PGLYRP1 PGRMC1 PHB1 PHGDH PHLDA1 PHLPP2 PHOSPHO2 PHPT1 PIGP PIGW PILRB PIP4K2A PIP5K1B PITX2 PIWIL4 PJVK PKD1L1 PKD1L3 PKHD1L1 PKIB PKM PKP2 PLAC8 PLAU PLAUR PLBD2 PLCH1 PLD3 PLEKHG7 PLET1 PLGRKT PLIN3 PLOD1 PLOD2 PLPPR4 PLTP PLXDC1 PLXNA1 PMEPA1 PMVK PNISR PNO1 PNPLA1 POGLUT2 POLD2 POLR1E POLR2L POMK PON3 PORCN POSTN POU2AF1 PPBP PPEF1 PPFIA2 PPFIBP1 PPIB PPIC PPIF PPIL1 PPOX PPT1 PRADC1 PRAF2 PRAM1 PRDX1 PRDX4 PRELID1 PRELP PREX2 PRIMA1 PRKCB PRKCH PRKCQ PRKCSH PRMT2 PRMT5 PROK2 PROSER2 PRR11 PRR15 PRR16 PRR22 PRRG4 PRRT4 PRSS23 PRUNE2 PSAT1 PSD3 PSD4 PSMA6 PSMA7 PSMB2 PSMB3 PSMB4 PSMB5 PSMD14 PSMD8 PSME2 PSMG1 PSTPIP1 PSTPIP2 PTGES PTGFR PTGFRN PTGIR PTK2B PTN PTP4A1 PTPRB PTPRO PTRHD1 PTTG1IP PTTG2 PTX3 PYCR1 QRFPR RAB13 RAB23 RAB2A RAB37 RAB3C RAB3D RAB3IP RAD51AP1 RAG1 RAG2 RAN RANBP10 RAP1GAP2 RAPGEF4 RARRES1 RASAL3 RASGRF2 RASGRP2 RASIP1 RBBP8 RBIS RBM38 RBM6 RCN1 RCN2 RCN3 RDH5 RELN RETN RFESD RFX3 RGL3 RGL4 RGS4 RGS6 RHAG RHD RHOD RIDA RIMS3 RIN2 RINT1 RIPOR2 RIPOR3 RNASE2 RNASEH2A RND3 RNF180 RNF181 RNF182 RNPC3 ROMO1 RORB RPF1 RPH3A RPH3AL RPL26L1 RPL36 RPL37 RPL39 RPN2 RPS18 RRBP1 RRP36 RSKR RTCB RTL8A RTL8C RUVBL1 RXRG RXYLT1 RYR3 S100A11 S100A12 S100A3 S100A8 S100A9 S100P S1PR2 SAMD12 SAMD5 SAPCD1 SAXO4 SAXO6 SCAMP3 SCARB1 SCG2 SCML4 SCN11A SCNM1 SCOC SCUBE3 SCYL1 SDC2 SDF4 SEC13 SEC14L4 SEC23A SEC24A SEC24D SEC31A SEC31B SEC61A1 SEC61B SEC61G SECTM1 SELENBP1 SELENOS SELL SEMA3D SEMA4D SEMA6D SEMA7A SENP3 SEPTIN4 SERPINB1 SERPINE2 SERPINE3 SERPINH1 SERPINI1 SF3B4 SGPL1 SH3GL1 SHANK3 SHC1 SHE SHISA2 SHISA5 SHMT2 SHOC1 SIDT1 SIGLEC1 SIGLEC16 SIGMAR1 SIRAL2 SIRPB1 SIRPD SIX2 SKA3 SLAIN1 SLAMF8 SLC10A1 SLC15A2 SLC16A1 SLC16A10 SLC1A2 SLC22A16 SLC22A3 SLC24A4 SLC24A5 SLC25A18 SLC25A21 SLC25A27 SLC25A32 SLC25A33 SLC25A37 SLC25A43 SLC25A45 SLC26A8 SLC28A3 SLC2A10 SLC2A4 SLC30A2 SLC35B2 SLC36A2 SLC39A1 SLC39A6 SLC4A1 SLC4A10 SLC50A1 SLC52A2 SLC5A6 SLC6A1 SLC6A4 SLC7A8 SLC9A2 SLC9C1 SLC9D1 SLCO2B1 SLCO4C1 SLFN13 SLFN14 SLIRP SMIM24 SMTNL1 SNAI2 SNCA SNED1 SNRPC SNRPG SNX12 SNX20 SNX22 SNX6 SNX7 SOAT1 SOFU1 SORBS2 SORCS1 SORL1 SOX10 SPATA9 SPATC1 SPATS2L SPEF2 SPHK1 SPN SPON2 SPSB1 SPTA1 SPTB SPTSSA SQLE SRD5A3 SRM SRP19 SRPRB SSNA1 SSR2 SSR3 ST3GAL4 ST6GALNAC3 ST8SIA6 STAB2 STAT4 STEAP1 STIP1 STOML2 STRADB STT3A STX11 STXBP6 SULT1B1 SULT1C4 SUMO3 SYNE1 SYNE2 SYNGR1 SYT11 SYT2 SZRD1 TACO1 TAF12 TAF13 TAGAP TAL1 TARM1 TARS1 TAS2R14 TAS2R19 TAS2R30 TAS2R50 TAX1BP3 TBC1D10C TBC1D8B TBL2 TBX21 TCEAL9 TCL1A TCN1 TCP11L2 TECR TEK TENM2 TENT5C TESC TESMIN TEX29 TFDP2 TFG TFPT TFRC TGFBI THBS1 THBS2 THBS3 THBS4 THEM4 THY1 TIGIT TIMM17A TIMM8B TIMM9 TIMP1 TINAGL1 TIPE3 TLCD3A TLCD4 TLR7 TM9SF1 TMC6 TMC8 TMCC2 TMED10 TMED2 TMED3 TMED6 TMED7 TMED9 TMEM101 TMEM108 TMEM131L TMEM147 TMEM14A TMEM150C TMEM170B TMEM171 TMEM184B TMEM185B TMEM38B TMEM40 TMEM45A TMEM45B TMEM54 TMEM64 TMEM65 TMEM71 TMEM82 TMEM86B TMEM97 TMSB10 TMSB15B TNFRSF10C TNFRSF12A TNFRSF13B TNFRSF17 TNFRSF25 TOMM5 TPD52L2 TPI1 TPM2 TPM4 TPMT TPST1 TRAM2 TREM2 TREML1 TREML2 TRHDE TRIB3 TRIM10 TRIM58 TRIP10 TRIP13 TRMT112 TRMT9B TRPC5 TRPM6 TRPS1 TRPV4 TSBP1 TSLIG3A TSPAN12 TSPAN2 TSPAN32 TSPAN33 TSPO2 TSPOAP1 TTC3 TTC9 TTLL3 TUBA1C TUBA8 TUBB1 TUBB3 TUBB6 TULP3 TVP23B TWSG1 TXK TXN TXNDC17 TXNDC9 TXNIP TYMS UAP1 UBAP2L UBE2C UBE2V2 UBIAD1 UBL5 UBQLN2 UCHL1 UCK2 UFC1 UFD1 UGDH ULBP1 UNC13D UNC5D UQCC2 UQCR10 UQCRHL UQCRQ USB1 USP49 VAMP1 VCF2 VDAC1 VILL VIP VIT VKORC1 VNN2 VPREB1 VPREB3 VSIG2 VSIG4 VSNL1 VSTM1 WASF3 WDR49 WDR54 WDR83OS WLS WNK3 WNT4 WNT5A WSB2 XK XPO5 XPO7 YARS1 YBX1 YIF1A YIPF2 YIPF3 YIPF5 YOD1 YPEL1 YPEL3 YPEL4 YRDC ZBED2 ZBTB16 ZBTB18 ZCRB1 ZDHHC4 ZDHHC9 ZFP2 ZFP3 ZFPL1 ZMAT1 ZMPSTE24 ZNF117 ZNF154 ZNF273 ZNF365 ZNF423 ZNF471 ZNF493 ZNF639 ZNF662 ZNF711 ZNF784 ZNF789 ZNF83 ZPR1 ZXDC
Column: 12885_2024_13278_MOESM3_ESM.xlsx-Supplementary_Table_3_vennData-Supplementary_Table_3_The_40_intersecting_genes_between_DEGs_High_Low_DEGs_Tumor_Normal_and_hub_genes

Genes (986): A1BG A4GALT AADACL3 ABCA1 ABHD16B ABHD17A ABHD5 ABHD8 ABI3BP ACAT2 ACBD5 ACIN1 ACOXL ACSM5 ACTN3 ACTN4 ACVR1B ACY3 ADAM15 ADAP1 ADGRF5 ADGRG5 ADGRL2 ADIPOR2 ADO AGAP5 AGRP AHSG AKR1B10 AKR1C1 AKR1C2 AKR1C3 ALDH16A1 ALDH2 ALDH3A1 ALDH3A2 ALDH9A1 ALG6 ALG8 ALKAL1 ALKAL2 ALKBH4 ALPP AMZ1 ANKRD36 ANKRD40 ANKZF1 ANO6 ANO7 ANO8 ANXA1 APBA2 APC2 APOBEC3F APOBEC4 APRT AQP1 ARHGAP21 ARHGAP45 ARHGEF18 ARL6 ARMC9 ARX ASIC5 ATMIN ATP2B4 ATP6V1B1 ATP9A ATXN7L2 AXDND1 B3GALT5 B4GALT5 B4GALT6 BAG3 BAIAP2 BAIAP2L2 BARX1 BEAN1 BEGAIN BHLHA9 BHLHE23 BMPER BNIPL BOD1L2 BOP1 BPIFB3 BRS3 BTBD1 BTBD19 BTG1 C16orf46 C17orf67 C18orf63 C19orf25 C1QL4 C1QTNF4 C1QTNF8 C1R C1S C1orf159 C1orf226 C22orf15 C2CD2 C2CD4A C2orf72 C4orf51 CA2 CACHD1 CACNB4 CACNG8 CALCRL CALHM1 CAMKV CAP1 CAP2 CAPN13 CAPN2 CAPNS1 CARD6 CARD9 CARMIL2 CAV1 CAV2 CBARP CCDC120 CCDC138 CCDC144A CCDC197 CCDC47 CCDC63 CCDC8 CCL2 CCM2 CCT4 CD44 CD46 CD47 CD7 CDH9 CDHR2 CDHR5 CDK3 CDKL4 CEBPG CEMP1 CENPT CEP128 CEP164 CES1 CFAP100 CFAP410 CFAP46 CFAP47 CFH CFHR3 CHDH CHRM1 CHRM5 CHRNB4 CHST5 CHST7 CIART CLCA2 CLDN10 CLDN23 CLDND1 CLEC2L CLPTM1 CLSTN1 CLUL1 CMTM8 CNGA4 CNGB3 CNIH2 CNTN3 CNTN5 COL9A1 COL9A3 COPS7B CPA1 CPA5 CPD CPNE8 CPT1A CPT1C CPXCR1 CREG2 CRISP1 CRMP1 CRNN CRPPA CRTC1 CS CSTA CTBS CTSV CUTC CYB561D1 CYB5R1 CYBA CYP1A2 CYP26B1 CYP4F11 CYS1 DAZAP2 DBNDD1 DBP DBX1 DCBLD2 DCST1 DCST2 DDX31 DEPDC4 DGCR8 DHRS3 DIPK1A DISP3 DKK4 DLG4 DMBX1 DMC1 DNAH11 DNAJB4 DNAJC22 DNASE1 DNASE1L2 DNM2 DNTTIP2 DOT1L DRAM2 DRC4 DRP2 DSCAM DUOX2 DUSP9 DYNC1LI1 DYNC2I1 DZIP1 EBF4 ECE1 ECH1 EDA EEF1D EGR2 EIF1B ELAVL2 ELK3 ELOA2 ELOVL1 ELP6 EMC3 EMILIN1 EMILIN3 EML5 EMP2 ENOX1 EPHX1 EPS8 EPS8L1 ERBB2 ERLIN1 ERLIN2 ERN2 ESYT1 ETFBKMT ETS2 ETV3L ETV6 EVA1A EVA1B F2RL2 FAAH FAM131C FAM133A FAM133B FAM151B FAM170A FAM181A FAM186B FAM47B FARP2 FBN1 FBXL2 FBXO24 FBXO30 FBXO41 FBXO46 FBXO47 FDFT1 FERRY3 FETUB FGB FGF10 FGF3 FGFR4 FHL2 FIMP1 FLOT1 FLRT2 FLT1 FNDC7 FNDC8 FOXD1 FOXH1 FOXJ2 FOXL2 FRS3 FYCO1 FZD9 GABARAPL1 GABRA5 GABRA6 GAL3ST3 GALNTL5 GALNTL6 GALR3 GAS2L2 GATA2 GBX1 GBX2 GCLM GDF11 GEMIN7 GGA1 GGN GIGYF2 GIPR GLB1 GLI1 GLIPR1 GLP1R GLRA3 GLUD1 GLUL GNA13 GNG12 GNG7 GOLGA6C GOLGA6L1 GP2 GPC2 GPC5 GPR12 GPR132 GPR82 GPRIN2 GPX2 GPX3 GPX6 GRB10 GRID2IP GRIN2D GRK4 GRM2 GRM6 GSC2 GSK3A GTF2IRD2B GUCA1C GYG1 H1-4 H1-7 H3C8 H4C4 H4C9 HAGHL HAND2 HAO2 HAS3 HAUS7 HCN1 HEBP1 HEG1 HEPHL1 HERC3 HES2 HEXB HGSNAT HIC2 HMX1 HMX3 HOMER3 HOMEZ HOXB13 HOXC9 HOXD9 HPS3 HPSE2 HRH3 HSD11B1 HSD17B12 HSPB1 HTR2A HUS1B IAPP IDS IFI16 IFNGR1 IFT54 IFT57 IGDCC3 IGFBP3 IGFBP7 IL13RA1 IL33R IL36B IL6 IL6ST ILDR1 ILKAP INPP5J IQCJ IQSEC3 IRAK1BP1 IRS1 IRX2 ISL1 ITFG1 ITGA3 ITGA6 ITGB1BP2 ITPKA ITPR1 JAK1 JMJD4 KCNIP3 KCNIP4 KCNJ10 KCNK16 KCNK3 KCNK5 KCNK9 KCNMB1 KCNQ3 KCNS1 KCTD19 KCTD8 KHDRBS2 KIAA1210 KIF1A KIF26A KIF7 KIT KITLG KLF7 KLHL1 KLHL34 KLHL42 KLK7 KRR1 KRT18 KRT26 KRT28 KRT4 KTI12 LAMC1 LAMC3 LCA5L LCE1F LDAF1 LDHAL6B LEPROT LGSN LIMA1 LIME1 LIX1 LKAAEAR1 LPCAT2 LPCAT3 LPP LRAT LRFN1 LRP10 LRRC14 LRRC4B LRRC8C LTBP1 LTBR LTK LUC7L2 LURAP1 LUZP4 LYG1 MAD1L1 MADCAM1 MAFA MAGIX MAMSTR MAN2B2 MAOA MAP2K4 MAP3K2 MAP3K20 MAP3K8 MAPK15 MAPK3 MAPK8IP3 MARK1 MATN3 MBOAT4 MC1R MCL1 MECOM MEIOB MET MFAP3L MFSD6 MIA2 MIB2 MISO1 MISP MKS1 MLH1 MMP21 MMP23B MMUT MOGAT3 MPPED2 MPV17L MTG2 MTNR1B MUCL3 MXRA7 MYH13 MYL12B MYLK2 MYO15A MYRF NAA40 NAMPT NBPF10 NBPF14 NCEH1 NCKAP1 NCSTN NDST1 NECTIN2 NECTIN3 NEURL2 NEUROD2 NFE2L2 NFKB1 NGEF NHERF2 NKPD1 NKX2-1 NKX2-3 NKX6-2 NLK NLRP10 NMB NMUR1 NOM1 NOTCH3 NOX1 NOXA1 NPTX1 NQO1 NR1D2 NR1H4 NR2F2 NRDE2 NRP1 NSUN7 NTN4 NUDT1 NUDT18 NUDT9 NXPH4 OCA2 ODF1 OMA1 OPN5 OR10K1 OR10P1 OR1N2 OR2AE1 OR2AG1 OR2D3 OR2K2 OR5V1 OR8U1 OR8U8 OR9Q1 OSBPL9 OTC OTOF OTOL1 OTOP3 OTP OTUD1 PAFAH1B1 PAGE3 PAGR1 PAK2 PALM3 PALS1 PAPOLG PARP10 PATE3 PATL1 PCDHB8 PCSK1N PCSK6 PDE3A PDE6C PDLIM1 PDX1 PDZRN3 PENK PEX6 PGD PGLYRP2 PGM2L1 PHETA1 PHOX2A PHYHIPL PIGL PIK3CA PIM1 PLA2G4B PLBD1 PLEKHA4 PLPP1 PLPP3 PLPPR1 PLXNA3 PMF1 PMS2 PNMA3 PODNL1 POM121 PON2 POP4 POU5F1B PPFIA4 PPP1R11 PPP1R2B PPP2CA PPP2CB PPTC7 PRAME PRB3 PRCD PRKCG PRKG2 PRM2 PRNP PROCR PROKR2 PRR18 PRR23A PRR3 PRRT1 PRSS16 PRSS27 PRX PRXL2A PSMB11 PSORS1C2 PTDSS2 PTF1A PTGER4 PTH1R PTHLH PTPN11 PTPRK PTPRN PVR PWP1 QPRT QRICH2 RAB11FIP3 RAB17 RAB27A RAB39B RAB5C RAD51AP2 RANBP17 RASGEF1A RASL10B RASSF9 RBBP9 RBM25 RCC1L RCOR2 REEP5 REM2 RETSAT RFFL RGMB RIBC1 RIMBP2 RINL RIPPLY1 RIPPLY3 RIT1 RLBP1 RMDN3 RNF113B RNF13 RNF168 ROBO1 ROGDI ROPN1 RPP25 RPS7 RPUSD1 RRAGA RRAGB RTEL1 RTL5 RTN3 RTP5 RUMY2 RWDD4 RXFP3 RXFP4 S100A2 S1PR3 SACK1G SAP30 SARDH SASH1 SBK1 SCAND3 SCARA5 SCD SCLY SCN1A SCN2B SDHAF1 SDHAF4 SDR16C5 SEC16B SEC22C SEL1L3 SELENON SEMA3B SEMA4B SERINC3 SERP2 SERPINA12 SERPINI2 SFMBT1 SGCB SH2B1 SH2B2 SH2D5 SH3BP5 SH3RF1 SHF SHISAL1 SIN3B SIRPA SIRT6 SLC15A4 SLC16A12 SLC16A7 SLC17A4 SLC18A2 SLC1A6 SLC22A13 SLC23A1 SLC24A2 SLC25A28 SLC25A31 SLC27A2 SLC28A1 SLC29A4 SLC30A1 SLC33A2 SLC35D3 SLC35D4 SLC35G2 SLC38A11 SLC38A2 SLC49A4 SLC6A20 SLC6A3 SLC71A1 SLC71A2 SLC9A3 SLCO3A1 SLFN5 SLITRK2 SMAD1 SNAI3 SNRPA SNTN SNX29 SOWAHB SOX7 SOX8 SP8 SPACA6 SPAG4 SPARCL1 SPATA1 SPDYE3 SPHK2 SPMIP7 SPPL2A SPPL2C SPTBN1 SRCIN1 SREK1 SRGN SRRM5 SSBP2 SSMEM1 STAC2 STAM STN1 STPG2 STPG4 STRBP STS STT3B STX10 STX12 SUMF1 SYCE1 SYCE2 SYCP2 SYNJ2 SYNPR TACC1 TACC2 TACR3 TACSTD2 TAF1D TAF7L TAP2 TAS2R38 TBC1D5 TBX22 TCF21 TCF24 TCF25 TCTN2 TDP2 TERB2 TEX101 TFAP2B TFAP2C TFPI TGFBR2 TGOLN2 TH THAP4 THBD TIMM13 TM2D1 TM4SF1 TM7SF3 TMA16 TMBIM6 TMC7 TMEM109 TMEM179 TMEM187 TMEM215 TMEM229A TMEM245 TMEM272 TMEM43 TMEM63C TMEM87A TMPRSS3 TMX4 TNF TNFRSF1A TNFSF10 TOP2B TP53I13 TP63 TPRG1L TPSB2 TRAF4 TRIB1 TRIM17 TRIM71 TRMU TRPM1 TSEN34 TSHZ1 TSNAXIP1 TSPAN19 TSPAN7 TSSC4 TTC4 TUSC3 TVP23A TWIST2 TXNDC12 UBALD1 UBOX5 UBTFL1 UGT1A1 UGT1A10 UGT1A3 UGT1A4 UGT1A5 UGT1A6 UGT1A7 UGT1A8 UGT1A9 UNC13A USP13 USP24 USP29 USP43 USP50 UTF1 UTS2R VAMP3 VANGL2 VAV3 VCL VEZF1 VGF VHLL VIPR2 VMAC VPS35 VSIG10 VSIG10L VWA2 WASF2 WDR86 WHRN WNK1 WNK2 WNK4 WNT9B WRNIP1 WWTR1 XRRA1 XXYLT1 YBX3 ZAN ZBTB46 ZFHX3 ZFPM2 ZFYVE28 ZIC4 ZMIZ1 ZNF138 ZNF141 ZNF215 ZNF232 ZNF233 ZNF280A ZNF319 ZNF346 ZNF408 ZNF436 ZNF454 ZNF485 ZNF491 ZNF500 ZNF563 ZNF574 ZNF577 ZNF592 ZNF628 ZNF648 ZNF674 ZNF678 ZNF680 ZNF714 ZNF736 ZNF738 ZNF749 ZNF765 ZNF783 ZNF814 ZNF841 ZNF99 ZP3 ZSCAN23 ZSWIM2 ZXDA ZXDB ZYX
Column: 12885_2024_13278_MOESM3_ESM.xlsx-Supplementary_Table_3_vennData-Unnamed_1

Genes (740): ABHD17C ABLIM3 ACADL ACADSB ACRBP ACSL1 ACVR1C ADA ADAMTSL3 ADD3 ADGRA3 ADH1A ADORA2B ADRA2C AFF1 AGRN AIMP2 AKT1 ALDH1L1 ALKBH7 ALOX5 AMPD2 AMPD3 ANAPC5 ANKRD10 ANKRD28 ANKRD30BL ANXA11 AOAH AP1S1 AP3D1 AP4B1 APLP1 APOBEC3D APOL3 AR ARHGAP12 ARHGAP20 ARHGAP25 ARHGAP26 ARHGAP27 ARHGAP30 ARHGAP32 ARHGDIB ARHGEF11 ARID4A ASIC1 ASRGL1 ATAD3A ATE1 ATG14 ATOSA ATP13A1 ATP6V0A1 ATXN7 AUTS2 B4GALT7 BAX BCL11B BCL2A1 BCL2L11 BCLAF1 BEST1 BICD1 BICRAL BMP1 BMP7 BRAF BRD10 BRMS1 BTK C19orf44 C1QTNF2 C1orf53 C2CD5 C2orf68 C3orf62 C6 C8orf48 C9orf72 C9orf78 CAD CADM2 CALCOCO2 CAMK2G CARD8 CASTOR1 CBLN2 CBR4 CCDC141 CCDC186 CCDC39 CCDC7 CCL3 CCL5 CCN6 CCND2 CCR4 CCR7 CCRL2 CD1C CD2 CD27 CD300E CD37 CD3D CD3E CD3G CD48 CD5 CD52 CD6 CD69 CD72 CD8A CDIN1 CDK5RAP3 CDKN1B CDKN1C CDO1 CEBPA CENPC CENPO CENPS-CORT CEP126 CEP170B CERT1 CFAP263 CFL1 CFLAR CHKB CHPF2 CHRNA5 CIDEA CITED2 CLEC10A CLHC1 CLK2 CLK4 CLN3 CLU CNDP2 COQ10A CORO1A CORO7 CR1 CSF2RB CXCR3 CXCR4 CXCR6 CXorf65 CYP4X1 CYSTM1 CYTH1 DAAM1 DALRD3 DAPK3 DCAF8 DCLK2 DCLRE1C DDHD2 DDX17 DDX5 DELE1 DENND2D DENND4A DENND5B DHRS1 DHX33 DIRAS3 DMGDH DMXL1 DMXL2 DNAAF5 DNAJC11 DNAJC5 DNAJC9 DOCK2 DOK3 DORIP1 DRAP1 DUSP22 DVL1 DYSF EARS2 ECD ECE2 ECRG4 EFTUD2 EGFR EHBP1 ELF1 EMB EMC6 ENKUR ENPP4 ENTPD1 ENTR1 EOMES EP300 EPC1 ERMP1 ESS2 EXO5 EXOC6B EXOG EYA4 F12 F8 FAHD1 FAM110A FAM161A FAM78A FAR1 FASLG FASTKD4 FBN2 FBXL20 FBXL4 FBXO17 FBXO32 FBXW5 FCGR1A FERMT3 FGD2 FGD4 FGF2 FGF7 FGFR1OP2 FGL1 FIG4 FLI1 FLII FMNL1 FNBP1 FOXN2 FOXP4 FPR1 FRMD4B FRMPD4 FRZB FTSJ3 FZD5 GAB2 GAB3 GANC GAREM1 GAS7 GBP5 GCH1 GCSAML GFER GFOD1 GKAP1 GLI2 GMFG GMPPA GNL3L GOLGA2 GOLGA3 GPAT4 GPATCH2 GPR171 GPR173 GPR174 GPR3 GPSM3 GRAMD1A GRHL3 GRM8 GRWD1 GSTT1 GTF2IRD1 GTF3C1 GTSF1 GZMA GZMB GZMH GZMK HACD4 HCAR1 HCK HCST HDAC11 HEATR5B HEPACAM HEPN1 HERC4 HHEX HHLA2 HLA-DOB HLA-E HLA-F HM13 HMGXB3 HOMER1 HPS1 HSD17B11 HSD17B8 HTRA4 HYCC2 ICOS ICOSLG ID1 IFNG IFT122 IFT27 IFT70A IFT88 IL2RG IL32 IL7R INKA2 INPP4A INPP5D IPPK IQSEC1 IRF1 IRF2 IRF5 IRX1 ISG20 ISM1 ISOC2 ITGA2 ITGAM ITM2A ITPRIP ITSN2 IVNS1ABP JADE1 JAG2 JAK2 JMJD1C KANK1 KANSL1L KBTBD3 KBTBD8 KCNK17 KDM6A KIAA1549 KIAA2013 KIF21A KLF13 KLF3 KLHDC8B KLHL13 KLHL6 KLRB1 KLRC3 KLRD1 KLRF1 KMT2E KRT10 L3HYPDH LAT2 LCK LCOR LCP1 LDLR LGALS2 LGR6 LILRA6 LILRB3 LIN37 LINS1 LIPE LNP1 LNX1 LRATD2 LRBA LRRC4 LRRC8E LST1 LTB LY6K LYAR LYSMD1 MAGEA3 MAL2 MAN1A1 MANEAL MAOB MAP3K1 MAP4K1 MAPK7 MAVS MBD3 MBOAT1 MCM9 MCU MECP2 MECR MED13L MEIS2 METTL4 MEX3A MFNG MID1 MINAR1 MINDY1 MLKL MLLT1 MLLT10 MLST8 MMP7 MORC2 MORN4 MRTFA MRTO4 MS4A2 MSRA MST1 MTA1 MTERF2 MTFP1 MTM1 MTMR10 MTSS2 MYC MYO18A N4BP2L2 NANP NCDN NCF2 NCF4 NCOA3 NCOA4 NCOA7 NDST2 NDUFAF7 NEDD9 NELFB NEURL1B NHSL1 NIBAN2 NLGN2 NOC2L NOD2 NOL3 NOL6 NOP2 NPR3 NRROS NSD3 NTRK2 NUDT4B NUMBL OGFOD3 OPCML OPTN OTULINL OXTR P2RY14 P3H2 PABPC4L PAG1 PAIP2B PANK1 PARVG PCBD2 PCDH20 PCDH7 PCDHB10 PCDHB12 PCDHB16 PCDHB5 PCED1B PCM1 PDE11A PDE1A PDP2 PDS5B PDXP PECR PES1 PGAP1 PGR PHF5A PHIP PHTF1 PI4K2B PIAS1 PIK3C2B PIK3CB PIK3CG PIK3IP1 PIKFYVE PLA2G5 PLPPR2 POLI POLL POLR1A POLR1G POP1 PPAN PPAN-P2RY11 PPARGC1A PPP1R14B PPP2R3A PPP4C PRCC PRKAB1 PRMT9 PRPF18 PSMD3 PTBP3 PTCD3 PTPN3 PTPN6 PTPRC PTPRCAP PTPRE PTPRJ PTPRU PUS1 PUS7 PUSL1 PWP2 QSOX1 RAB11FIP1 RAMP3 RANBP1 RAPGEF2 RARRES2 RASA1 RASA2 RASL11B RASSF2 RASSF5 RBL2 RBM28 RBM4 RBM5 RBMS3 RC3H1 RCC2 RCOR3 RCSD1 REEP4 RESF1 REV3L RGS2 RHBDD2 RIC1 RILP RILPL2 RIN1 RNF144B RNF146 RNF157 RNF25 RNFT2 RPGRIP1L RRAGD RRP9 RSU1 RTKN RTL3 RUBCNL RUSF1 S100Z SALL1 SAMD15 SAMD3 SASH3 SCO1 SEC61A2 SENP6 SENP7 SERPINB9 SERTAD4 SGTA SHC4 SHPRH SIGLEC10 SIM2 SIPA1 SIRPB2 SKAP1 SLAMF1 SLAMF6 SLC11A2 SLC17A9 SLC22A17 SLC24A1 SLC24A3 SLC25A20 SLC29A3 SLC2A3 SLC38A12 SLITRK6 SLK SMARCB1 SMCHD1 SMIM29 SMO SMPD4 SMYD5 SNAPC2 SNCG SNX8 SOS2 SOST SP110 SP140 SPATA20 SPATS2 SPINDOC SPINK7 SPNS3 SPOPL SPSB3 SRSF6 SSH2 ST6GAL1 ST8SIA2 STAMBPL1 STAT5A STAT5B STK10 STK17A STXBP5 SURF6 SUSD1 SYCP3 SYT12 SYTL3 TAPBPL TASL TBCEL TC2N TCEA2 TCEAL2 TCF7L2 TCOF1 TESK2 TESPA1 TFAP2A TGFB2 THAP3 THEMIS THEMIS2 THRB TIA1 TJP2 TMCO6 TMEM132A TMEM156 TMEM161A TMEM201 TMEM62 TNFAIP8 TNFRSF1B TNRC6B TOM1L2 TOP3A TRAF1 TRAF7 TRANK1 TRAP1 TRAPPC3L TRARG1 TRAT1 TRIM13 TRIM21 TRIM22 TRIM65 TSEN2 TSHZ2 TSLIG3C U2SURP UBE3D UBQLN4 UBR5 UCP2 UGGT2 UHRF2 ULBP3 URB1 USP54 VAC14 VAMP2 VASP VAV1 VAV2 VNN1 VPS13A VPS13C WAS WDFY2 WDR33 WDR4 WDR43 WDR6 WDR72 WDSUB1 WNT1 WSB1 WSCD1 XBP1 XPNPEP2 XPR1 YBEY YEATS2 YTHDC2 ZBED5 ZBED8 ZC3H8 ZDBF2 ZDHHC13 ZDHHC17 ZFAND4 ZFP14 ZFP37 ZFP64 ZFP90 ZFYVE9 ZIC1 ZMYM1 ZMYM2 ZNF101 ZNF14 ZNF175 ZNF18 ZNF225 ZNF23 ZNF280D ZNF33B ZNF395 ZNF441 ZNF518A ZNF558 ZNF573 ZNF727 ZNF777 ZNF780A ZNF780B ZNF816 ZRANB3
Column: 12885_2024_13278_MOESM3_ESM.xlsx-Supplementary_Table_3_vennData-Unnamed_2

Genes (371): ABCA10 ABCA8 ABCA9 ABCB1 ABCD2 ABCG2 ABCG5 ACACB ACOT4 ACSL5 ACSS3 ADAMTS4 ADGRE1 ADH1C ADIRF AIF1L AK9 AMT ANGPT4 ANK2 ANK3 ANKRD29 ANO3 AP2S1 APBB1IP APOB APOC2 APOD AQP7 ARAP2 ARHGAP15 ARHGAP9 ASB9 ASPA ATP1A2 ATP8B2 AZGP1 B3GNT7 B4GALNT1 B4GALT2 BAZ2B BIN2 BLTP1 BMP5 BTAF1 BTG2 BTNL9 C16orf54 C1QTNF7 C1orf115 C7 CA9 CAB39L CALCOCO1 CALR CAPRIN2 CASP10 CASQ2 CBS CBX7 CCDC121 CCDC146 CCDC69 CCDC86 CCL14 CCL23 CCR2 CD244 CD247 CD300LF CD300LG CD96 CDH19 CFD CHL1 CHPF CLEC9A CLIC5 CLK1 CLMN CNKSR2 CNTNAP2 COL11A1 COL26A1 COL27A1 COLGALT1 CRABP1 CRHBP CRTAC1 CSRNP3 CTNNA3 CTPS1 CXCL12 CYSLTR2 CYTIP DAPK2 DGAT2 DHRS9 DMD DNASE1L3 DOCK8 DOP1A DPEP2 DTHD1 EBF3 ECHDC2 EFS EGFL8 EGR3 EHMT2 EIF4E3 EIF4EBP1 ENTREP1 ENTREP3 EPB41L4A EPB41L4B EPHB2 EPHB3 ERBB4 ESR1 EVI2B EXOC6 EZH1 FADS2 FAM107A FAM110B FAM167A FAM174C FAM184A FAM47E FAM50A FCRL3 FGF9 FHAD1 FMO2 FMO3 FOXC1 FRMD3 FRY GAB1 GALNT15 GDF15 GFRA3 GIPC2 GLDN GLIS3 GPATCH4 GPCPD1 GPD1 GPIHBP1 GPM6A GPR146 GPR88 GPRASP1 GRAP2 GSC HAS2 HERC1 HID1 HLF HMBOX1 HMGCLL1 HOXB7 HOXD11 HTRA3 IKZF1 IKZF3 IL18R1 IL33 IPO4 ISG20L2 ITGAL ITGB7 ITIH5 JAML KCNA3 KCNIP2 KCNRG KLB KLK1 KLRK1 KRT222 LAMP3 LGALS12 LGI4 LHX2 LMNB2 LMO2 LONRF1 LONRF2 LPCAT1 LPL LVRN LY9 LYST MAGED2 MAN1B1 MAPK12 MAPRE3 MCTP1 MDM4 MELTF MEPE METTL1 MLXIPL MMP14 MMRN1 MPV17L2 MRPL2 MTHFD1L MTURN MYEF2 MYO1F MYOM1 MYRIP N4BP2L1 NAALAD2 NANS NDRG2 NET1 NHSL2 NIPSNAP3B NKG7 NKX3-2 NLRC3 NLRC4 NPY1R NPY5R NR3C2 NRIP2 NRK NRM NRXN3 NT5DC2 NTAQ1 NUDT10 NUDT4 NXN OGA P2RY10 P3H4 PAN3 PARP15 PARP8 PCDHB2 PDE1C PDE3B PDIA5 PDLIM4 PEAR1 PGAM1 PGM5 PIMREG PLCB2 PLCG2 PLCL1 PLCXD3 PLIN4 PLOD3 PLP1 PLXNA4 PMP2 PNPLA2 POFUT2 PPARG PPP1R12B PPP1R14A PPP1R16B PPP1R1A PRF1 PRICKLE3 PRKAR2B PSPH PTK7 PTPN22 PYHIN1 RAB15 RAC2 RALGAPA2 RASGRP1 RBP7 RHOH RIMKLB RNASEH1 ROR1 ROR2 RSPH4A RSPO1 RUNDC3B SCN4A SCN7A SCUBE1 SELENOM SELP SEMA3A SEMA3G SERINC2 SEZ6L2 SFRP1 SH2D1B SHISA6 SIL1 SIX4 SLAMF7 SLC16A14 SLC19A3 SLC39A7 SLC3A2 SLC5A4 SLC60A1 SLC6A16 SLCO1C1 SLFN12L SNAP25 SOCS2 SPATA17 SRGAP3 SRSF5 STAP1 STBD1 STC2 STON2 SUCNR1 SUSD4 SV2B SVIP SWI5 SYNE3 SYNPO2 SYT15 TACR1 TARP TAS2R10 TF TFF3 TGFB3 THOP1 THRSP THSD7B TIMP4 TMEM132C TMEM135 TMEM158 TMT1A TNFRSF21 TNFSF14 TNS1 TOMM34 TRAF3IP3 TRPA1 TSPAN8 TTC32 TTYH3 TYRO3 UBA7 ULBP2 UNC13C VARS1 VAT1L VCAM1 VEGFA VIPR1 VSIR XKR4 XYLB ZAP70 ZC3H12B ZDHHC15 ZNF474 ZNF540 ZNF552
Column: 12885_2024_13278_MOESM3_ESM.xlsx-Supplementary_Table_3_vennData-Unnamed_3

Paper: PMC11905593 (part 2 of 3)
